Paper: PMC5342590
Source: Rummagene, which extracts columns of genes from supplementary tables. Genes are given as human symbols even where the study used another organism, and not in the table's order.

Column: oncotarget-07-70803-s002.docx-3-Table_S8_RT-PCR-measured_inhibitory_effects_of_siRNAs_on_target_gene_mRNA_levels_in_ovarian_cancer_cells_seeded_at_different_densities
Caption: Target-specific and control siRNAs (**Supplementary Table S3**)
Genes (9): AKT1, AKT2, BAD, BAX, BCL2, CDH1, CDKN1B, CTNNB1, GJA1
